Paper: PMC12407037
Source: Rummagene, which extracts columns of genes from supplementary tables. Genes are given as human symbols even where the study used another organism, and not in the table's order.

Column: IJC-157-1853.nxml-TABLE_1-Gene
Genes (15): EML4, INSR, CDKN2A, TCF7L2, INHBA, IGF2, IRS1, HNF1A, CCND2, IGF1, IGF1R, ID3, IRS2, CDKN1B, CDKN2B
